Paper: PMC13640515
Gene lists read by software from the paper's tables and supplementary files (Rummagene). Names were converted to human gene symbols, whatever the organism studied; row order is not kept.

Column: pr6c00394_si_003.xlsx-B_cell_immunophenotyping_Ab-Supplementary_Table_2_Detailed_information_about_the_B_cell_immunophenotyping_antibodies_used_in_the_gating_strategy
Genes (21): CXCR5, CD28, CCR7, IL3RA, CD27, CD38, CCR5, CD8A, IL7R, CD2, ENTPD1, CD19, CD4, THBD, CD14, CD24, CXCR3, CCR6, NCAM1, FCGR3B, PTPRC
